Gene lists read by software from the paper's tables and supplementary files (Rummagene). Names were converted to human gene symbols, whatever the organism studied; row order is not kept.

Genes (13): ANLN, C1QTNF6, CFL2, DCBLD2, GNA12, ITGA5, KIF23, NFIA, POGLUT2, PRUNE2, PTX3, RELT, TMC7
Column: BMRI2021-4532438.nxml--Id
Caption: were correlated with response to ICI in other cancers (melanoma, bladder, kidney, and glioblastoma) (**Table 3**)  Associations between gene expression and therapy outcome in clinical studies of IC blockadeANLNRiaz2017_PD1CFL2ITGA5Miao2018_ICBKIF23NFIAZhao2019_PD1PTX3RELTLiu2019_PD1TMC7Lauss2017_ACT

Genes (6): CFL2, ITGA5, NFIA, POGLUT2, PTX3, RELT
Column: BMRI2021-4532438.nxml--Symbol

Genes (8): ANLN, CFL2, ITGA5, KIF23, NFIA, PTX3, RELT, TMC7
Column: BMRI2021-4532438.nxml--Gene

Paper: PMC8670464
